Source: Rummagene, which extracts columns of genes from supplementary tables. Genes are given as human symbols even where the study used another organism, and not in the table's order.

Genes (9): FN1 CLDN3 CDH1 DSP FOXC2 CLDN7 CLDN4 VIM SNAI1
Column: 41420_2024_2058_MOESM7_ESM.docx-0-List_EMT_genes

Genes (8): ZEB1 SOX10 ZEB2 TWIST2 TWIST1 MMP2 SNAI2 MMP3
Column: 41420_2024_2058_MOESM7_ESM.docx-0-List_EMT_genes_1

Paper: PMC11166650
